Paper: PMC6679233
Gene lists read by software from the paper's tables and supplementary files (Rummagene). Names were converted to human gene symbols, whatever the organism studied; row order is not kept.

Column: materials-12-02284.nxml--Sample_Code_2
Caption: up-skin, and down-skin parameters were deactivated so that only the hatching parameters were considered. **Table 3**  Design of experiments implemented in this workC1C2C3C4C5C6C7C8C9C10C11C12
Genes (8): C12orf57 C2 C3 C4A C7 C9 C6 C5
